Paper: PMC3431504
Gene lists read by software from the paper's tables and supplementary files (Rummagene). Names were converted to human gene symbols, whatever the organism studied; row order is not kept.

Column: v1.xml-Table_1-genes; v1.xml-Table_2-genes
Genes (13): AXIN1, DVL1, FRAT1, FZD4, FZD9, LRP5, NFATC3, NKD1, NKD2, PPP2R2B, ROCK1, SFRP5, WNT4

Column: v1.xml-Table_3-genes
Genes (10): AXIN1, CCND1, DVL1, FZD4, LRP5, NFATC3, NKD1, ROCK1, SFRP5, WNT4

Column: v1.xml-Table_4-genes
Genes (12): AXIN1, CCND1, DVL1, FZD4, FZD9, LRP5, NFATC3, NKD1, NKD2, ROCK1, SFRP5, WNT4

Column: v1.xml-Table_5-Gene
Genes (7): AXIN1, DVL1, FZD4, LRP5, NFATC3, NKD1, ROCK1
